Paper: PMC4522592
Gene lists read by software from the paper's tables and supplementary files (Rummagene). Names were converted to human gene symbols, whatever the organism studied; row order is not kept.

Column: main.nxml--Gene_symbol
Caption: statistically stringent criterion (p<0.05 and 2.5 fold change) for down-regulated genes filtered 64 genes (**Table 3**)  List of differentially down-regulated genes identified with p-value cut-off 0.05 and fold change >2.5 following Isoniazid treatment to Hep3B cells at 20 mM concentrationASS1BHLHE40BMP2DDIT4FASNHEY1ID1IRS4LRP1NDRG1NOGPDK1PDK2PIM1PLEKHA2SAT1ACY1ARHGAP19COQ5ETNK2HOXD13LRRC41MFSD3MPINUP210PLCXD1SUCLG2TTC7BZCCHC12ZFXZRANB3ACAD9AKR1A1ALDOCCKBECH1ENO2EXOC4FAM69BGLULLPHN3P4HA1PCGF6PLOD2VPS11FKBP8HNRNPDIFITM1KRT18LDHAMAGED1MED12PEMTPFKLTMEFF1UCP2UQCRC2CXorf40ANRN1THBS3ACTA2ACCN2ANKRD37|UFSP2VARS|VARS2
Genes (29): AARD, BAK1, CCN2, CHKA, DHFR, DNAJA1, DYNLL1, EEF1D, GADD45B, GLS, KRABD5, MANEA, MPLKIP, MRPL36, MRPL41, MRPS11, NXF1, POLR2K, PRNP, PSAT1, SFPQ, SH3KBP1, SNAI2, TIGAR, TNFRSF12A, UIMC1, ZDHHC6, ZNF207, ZNF778

Column: main.nxml--Gene_Symbol
Genes (62): ACAD9, ACTA2, ACY1, ADGRL3, AKR1A1, ALDOC, ARHGAP19, ASIC1, ASS1, BHLHE40, BMP2, CKB, COQ5, DDIT4, DIPK1B, ECH1, ENO2, EOLA1, ETNK2, EXOC4, FASN, FKBP8, GLUL, HEY1, HNRNPD, HOXD13, ID1, IFITM1, IRS4, KRT18, LDHA, LRP1, LRRC41, MAGED1, MED12, MPI, NDRG1, NOG, NRN1, NUP210, P4HA1, PCGF6, PDK1, PDK2, PEMT, PFKL, PIM1, PLCXD1, PLEKHA2, PLOD2, SAT1, SLC33A2, SUCLG2, THBS3, TMEFF1, TTC7B, UCP2, UQCRC2, VPS11, ZCCHC12, ZFX, ZRANB3
